Source: Rummagene, which extracts columns of genes from supplementary tables. Genes are given as human symbols even where the study used another organism, and not in the table's order.

Genes (36): ABCG2, ABI3BP, ACTN2, ADAM11, ADAM28, ADAM7, ADGRG4, ADGRL3, ADRM1, CD83, CHD2, CHD4, CHUK, DUSP2, EIF4A2, ETV6, FAT1, FCGR2B, H1-2, H1-3, H1-4, H4C16, IKZF3, KDM6A, MUC5B, OSBPL1A, PAX5, PIM1, PIM2, POU2F2, PRDM1, RCOR1, SP140, TENT5C, TP53, VMP1
Column: 12943_2026_2646_MOESM1_ESM.pdf-24-Unnamed_0

Genes (1735): AATF, ABCG1, ABHD14B, ABI1, ACAP1, ACAP2, ACIN1, ACP1, ACSM3, ACTB, ACTG1, ACTR2, ACTR3, ACYP2, ADAM17, ADAM28, ADAR, ADD1, ADD3, ADIPOR1, ADK, ADPGK, AFF1, AFF4, AFTPH, AHNAK, AIM2, AIMP1, AIP, AKAP13, AKAP9, AKIRIN1, AKIRIN2, AKR1A1, ALDOA, ALG13, ALKBH5, ALKBH7, ALOX5, ANAPC16, ANAPC5, ANKHD1, ANKRD10, ANKRD11, ANKRD12, ANKRD17, ANKRD33B, ANKRD44, ANP32A, ANXA11, ANXA2, ANXA6, ANXA7, AP1S3, AP2M1, AP2S1, AP3S1, APBB1IP, APEX1, APPL1, APRT, ARAP2, ARB2A, ARF1, ARF4, ARF6, ARGLU1, ARHGAP15, ARHGAP17, ARHGAP24, ARHGAP25, ARHGAP4, ARHGAP45, ARHGDIA, ARHGDIB, ARHGEF1, ARID1B, ARID4A, ARID4B, ARIH1, ARIH2, ARL4C, ARL6IP1, ARL6IP4, ARL6IP5, ARLN, ARPC1B, ARPC2, ARPC3, ARPC5, ARPP19, ASAH1, ASH1L, ASXL1, ATF4, ATF7IP, ATF7IP2, ATM, ATOSA, ATP11B, ATP2A3, ATP2B1, ATP5F1A, ATP5F1B, ATP5F1C, ATP5F1D, ATP5MC1, ATP5MC2, ATP5MC3, ATP5ME, ATP5MF, ATP5MG, ATP5MJ, ATP5MK, ATP5PB, ATP5PD, ATP5PF, ATP5PO, ATP6V0B, ATP6V0C, ATP6V0D1, ATP6V0E1, ATP6V1F, ATP6V1G1, ATP9B, ATRAID, ATRX, AUTS2, AZIN1, B2M, B4GALT1, BACC1, BACE2, BACH1, BACH2, BANF1, BASP1, BAX, BAZ1A, BAZ2A, BBLN, BCAP31, BCAS2, BCAS4, BCL10, BCL11A, BCL2, BCL2A1, BCLAF1, BDP1, BFSP2, BICD1, BIN1, BIRC3, BIRC6, BLK, BLNK, BLOC1S1, BLOC1S2, BNIP2, BNIP3L, BOD1L1, BPTF, BRAF, BRD2, BRD4, BRK1, BSG, BST2, BTAF1, BTBD9, BTG1, BTG2, BTK, BTLA, BTN3A2, BUB3, BUD23, BUD31, BZW1, C12orf57, C18orf32, C19orf53, C1QBP, C1orf162, C9orf78, CACYBP, CALHM6, CALM1, CALM2, CALM3, CALR, CAMK1D, CAMK2D, CAMLG, CAMTA1, CANX, CAP1, CAPN7, CAPZA1, CAPZB, CARD11, CARMIL1, CASK, CAST, CAT, CBLB, CBX3, CCDC107, CCDC50, CCDC59, CCDC69, CCDC85B, CCDC91, CCM2, CCND3, CCNDBP1, CCNG1, CCNH, CCNL1, CCR7, CCS, CCSER1, CCT2, CCT3, CCT4, CCT7, CCT8, CD180, CD19, CD1C, CD200, CD22, CD24, CD27, CD2AP, CD37, CD40, CD44, CD47, CD48, CD52, CD53, CD63, CD69, CD70, CD72, CD74, CD79B, CD81, CD82, CD83, CD9, CD99, CDC40, CDC42, CDC42EP3, CDC42SE1, CDC42SE2, CDC73, CDK14, CDKAL1, CDKN1A, CDKN1B, CDS2, CDV3, CELF2, CEMIP2, CENPC, CEP350, CFL1, CFLAR, CHCHD10, CHCHD2, CHD1, CHD2, CHD4, CHD7, CHD9, CHIC2, CHLSN, CHMP2A, CHMP4A, CHMP7, CHPT1, CHST11, CHURC1, CIAO2A, CIB1, CIITA, CIRBP, CKAP4, CKLF, CLASP2, CLASRP, CLEC2D, CLECL1, CLIC1, CLIC4, CLINT1, CLK1, CLMB, CLNS1A, CMTM7, CNBP, CNN2, CNOT1, CNOT2, CNOT4, CNOT6L, CNOT7, CNPY2, CNST, COBLL1, COG5, COL19A1, COMMD1, COP1, COPA, COPE, COPS2, CORO1A, CORO1B, CORO7, COTL1, COX16, COX17, COX4I1, COX5A, COX5B, COX6A1, COX6B1, COX7A2, COX7A2L, COX7B, COX8A, COXFA4, CPEB4, CPSF6, CREB1, CREBBP, CREBRF, CRIP1, CRYBG1, CSDE1, CSGALNACT1, CSK, CSNK1A1, CSRNP1, CSTB, CTNNB1, CTSH, CTSS, CTSZ, CUL1, CUL3, CUL5, CUX1, CWC15, CXCR4, CXCR5, CXXC5, CYB561A3, CYB5R3, CYBA, CYBB, CYBC1, CYC1, CYCS, CYFIP2, CYLD, CYRIA, CYRIB, CYTH1, CYTIP, DAD1, DAPP1, DARS1, DAZAP2, DBI, DBNL, DCK, DCP1A, DCTN3, DCXR, DDIT3, DDIT4, DDOST, DDX21, DDX24, DDX3X, DDX46, DDX6, DENND4A, DENND5B, DERL1, DERL3, DGUOK, DHFR, DHPS, DHRS7, DHX36, DHX9, DNAJA1, DNAJB6, DNAJC15, DNAJC7, DNAJC8, DNPH1, DNTTIP2, DOCK10, DOCK2, DPP7, DRAM2, DRAP1, DUSP1, DUSP10, DUSP22, DUT, DYM, DYNC1H1, DYNLL1, DYNLT1, DYRK1A, EAF2, EAPP, EBF1, ECH1, EDF1, EEF1A1, EEF1B2, EEF1D, EEF1G, EEF2, EFR3A, EHMT1, EID1, EIF1, EIF1AX, EIF1B, EIF2A, EIF2AK3, EIF2S3, EIF3A, EIF3E, EIF3F, EIF3H, EIF3K, EIF3L, EIF3M, EIF4E, EIF4G2, EIF4G3, EIF4H, EIF5, EIF5A, EIF5B, ELF1, ELF2, ELL2, ELMO1, ELOB, ELOC, ELOVL5, ELP2, EMC3, EMD, EML4, EML6, EMP3, ENO1, ENY2, EP400, EPC1, EPS15, ERBIN, ERC1, ERGIC1, ERGIC3, ERH, ERP44, ETF1, ETS1, ETV6, EVI2B, EVL, EXOC4, EZR, FAAP20, FAF1, FAM107B, FAM133B, FAM162A, FAM204A, FBL, FBXL17, FBXO11, FBXO21, FBXO7, FBXW11, FBXW7, FCER2, FCHSD2, FCMR, FCRL1, FCRL2, FCRL3, FCRL5, FCRLA, FDFT1, FGD2, FGD3, FIP1L1, FKBP1A, FKBP8, FLI1, FLNA, FLOT2, FMNL1, FNBP1, FNBP4, FNDC3A, FNIP1, FOS, FOXN3, FOXO1, FOXP1, FTL, FUBP1, FUT8, FXR1, FXYD5, FYRD1, FYTTD1, G3BP2, GABARAPL2, GADD45B, GADD45GIP1, GALNT2, GAPDH, GAPT, GCC2, GDI2, GGA2, GGNBP2, GHITM, GINM1, GLCCI1, GLG1, GLIPR1, GLO1, GLS, GMFG, GNAI2, GNAS, GNB1, GNB2, GNB5, GNG2, GNG5, GNG7, GOLGA4, GOLGB1, GOLPH3, GON4L, GPATCH8, GPBP1, GPCPD1, GPI, GPM6A, GPR183, GPS2, GPSM3, GPX4, GRB2, GRHPR, GRN, GSK3B, GSTK1, GSTP1, GTF2A2, GTF2B, GTF3A, GUK1, GYPC, H1-10, H1-2, H1-4, H2AC6, H2AZ1, H3-3A, H3-3B, H4C3, HADHA, HAX1, HBP1, HCK, HCLS1, HCST, HDAC1, HDAC9, HECTD1, HELZ, HERC1, HERPUD1, HERPUD2, HIF1A, HIGD2A, HINT1, HIVEP1, HLA-A, HLA-B, HLA-C, HLA-DMB, HLA-DOA, HLA-DOB, HLA-DPA1, HLA-DPB1, HLA-DQA1, HLA-DQA2, HLA-DQB1, HLA-DRA, HLA-DRB1, HLA-DRB5, HLA-E, HLA-F, HMGA1, HMGB1, HMGB2, HMGN2, HMGN3, HMGN4, HNRNPA0, HNRNPA2B1, HNRNPA3, HNRNPC, HNRNPD, HNRNPF, HNRNPH1, HNRNPH3, HNRNPK, HNRNPL, HNRNPM, HNRNPR, HNRNPU, HNRNPUL1, HOOK3, HP1BP3, HPS1, HSH2D, HSP90AA1, HSP90AB1, HSP90B1, HSPA4, HSPA5, HSPA8, HSPA9, HSPB1, HSPD1, HSPE1, HVCN1, IDI1, IDS, IER2, IER5, IFI16, IFI30, IFITM1, IFITM2, IFNGR2, IFRD1, IFT57, IGFLR1, IK, IKZF1, IL10RA, IL16, IL2RG, IL4R, ILF2, ILF3, IMMP2L, IMP3, IMP4, IMPDH2, INPP5D, IQCB1, IQGAP1, IQSEC1, IRAG2, IRF1, IRF2, IRF4, IRF8, IRF9, ISCA1, ISCU, IST1, ITCH, ITFG1, ITGA4, ITGB1, ITGB2, ITM2B, ITM2C, ITPR1, ITPR2, ITSN2, JAK1, JAZF1, JCHAIN, JMJD1C, JTB, JUN, JUND, KANSL1, KAT6A, KAT6B, KDELR1, KDM2A, KDM6A, KDM6B, KHDRBS1, KHDRBS2, KIAA0040, KIF5B, KLF10, KLF2, KLHL24, KMT2A, KMT2C, KMT2E, KRAS, KRR1, KRT10, KRTCAP2, KTN1, LAMTOR1, LAMTOR4, LAMTOR5, LAPTM4A, LAPTM5, LAT2, LBH, LBR, LDHA, LENG8, LGALS1, LHPP, LIMS1, LITAF, LMAN2, LMBRD1, LOC102723407, LONP2, LPP, LPXN, LRBA, LRCH1, LRP10, LRPAP1, LRRFIP1, LSM10, LSM14A, LSM2, LSM4, LSM6, LSP1, LTA4H, LTAP1, LTB, LUC7L2, LUC7L3, LY6E, LY86, LY9, LYN, LYPLA1, LYST, M6PR, MACF1, MAF1, MAML2, MAN1A1, MAN1A2, MAN2A1, MAN2B1, MANBA, MAP1LC3B, MAP3K1, MAP3K2, MAP3K8, MAP4K1, MAP4K4, MAP4K5, MAPK1IP1L, MAPK8IP3, MAPRE1, MAPRE2, MARCHF1, MARCHF3, MARCHF6, MARCHF7, MARCKS, MARF1, MAT2B, MAX, MBD4, MBNL2, MCL1, MCM5, MCTP2, MCUB, MDH1, MDM4, MEAF6, MED13L, MED30, MEF2A, MEF2C, METTL26, MFF, MGAT5, MGMT, MGST3, MICOS13, MID1IP1, MIER1, MIS18BP1, MKLN1, MKNK2, MLF2, MMADHC, MOB3A, MON2, MORF4L1, MPC2, MPG, MRFAP1, MRPL41, MRPL43, MRPL54, MRPS21, MRPS34, MS4A1, MSI2, MSN, MT-ATP6, MT-ATP8, MT-CO1, MT-CO2, MT-CYB, MT-ND1, MT-ND2, MT-ND3, MT-ND4, MT-ND4L, MT-ND5, MT-ND6, MTCH1, MTDH, MTPN, MTSS1, MYC, MYCBP2, MYDGF, MYH9, MYL12A, MYL12B, MYLIP, MYO1D, MYO9B, MZB1, MZT2B, N4BP2L1, NACA, NAMPT, NAP1L1, NAP1L4, NAPA, NASP, NBDY, NCF1, NCF4, NCOA3, NDFIP1, NDUFA1, NDUFA12, NDUFA13, NDUFA3, NDUFA5, NDUFA6, NDUFAF3, NDUFB10, NDUFB11, NDUFB2, NDUFB4, NDUFB7, NDUFB8, NDUFB9, NDUFC1, NDUFC2, NDUFS5, NDUFS7, NDUFS8, NDUFV1, NDUFV2, NEDD8, NFAT5, NFKB1, NFKB2, NFKBIA, NFKBIB, NFKBID, NFKBIZ, NFX1, NGLY1, NHP2, NIBAN3, NINJ1, NIPA2, NIPBL, NKTR, NLRC5, NLRP1, NME2, NME3, NOL7, NONO, NOP10, NOP53, NOP58, NOSIP, NOTCH2, NPC2, NPEPPS, NPM1, NR1H2, NR3C1, NR4A1, NR4A2, NSD1, NSMCE2, NT5C2, NT5C3A, NUCLEOLIN, NUDC, NUP153, NUP58, NUP88, NUP98, NXT1, OAS1, OAZ1, OCIAD1, OCIAD2, ODC1, OFD1, OGA, OGT, OLA1, OPTN, ORAI2, ORMDL1, OS9, OSBPL10, OSBPL3, OSBPL9, OSER1, OSTF1, OXR1, P2RX5, P2RY10, P2RY8, P4HB, PA2G4, PABPC1, PABPN1, PACS1, PAFAH1B1, PAK2, PALM2AKAP2, PAN3, PARK7, PARP1, PARP14, PARP15, PAXX, PBXIP1, PCBP1, PCBP2, PCGF5, PCIF1, PCM1, PCMTD1, PCNP, PDCD4, PDCD6, PDE4B, PDE4D, PDE7A, PDIA3, PDIA6, PDLIM1, PDS5A, PEA15, PELI1, PER1, PET100, PFDN5, PGAM1, PGK1, PGLS, PHACTR1, PHC3, PHF1, PHF20, PHF3, PHIP, PHKB, PHTF2, PIAS1, PIK3CA, PIK3IP1, PIKFYVE, PIM1, PIM2, PIM3, PJA2, PKIG, PKM, PLAC8, PLCG2, PLCL2, PLD4, PLEKHF2, PLEKHG1, PLEKHJ1, PLP2, PLPP5, PMAIP1, PNISR, PNKD, PNN, PNOC, PNPLA2, PNPLA8, PNRC1, PNRC2, POLD4, POLE4, POLR1D, POLR2A, POLR2E, POLR2G, POLR2I, POLR2L, POLR3GL, POU2AF1, POU2F2, PPA1, PPCS, PPDPF, PPFIBP2, PPHLN1, PPIA, PPIB, PPP1CA, PPP1CC, PPP1R15A, PPP1R16B, PPP1R18, PPP1R2, PPP2CA, PPP2R1A, PPP2R2A, PPP2R5C, PPP3CA, PPP3CC, PPP4C, PPP4R3A, PPP4R3B, PPP6C, PPP6R3, PQBP1, PRDM2, PRDX1, PRDX2, PRDX5, PRDX6, PRELID1, PRKCB, PRKCE, PRKD3, PRKDC, PRP4K, PRPF38B, PRPF8, PRR13, PRRC2B, PRRC2C, PSAP, PSMA1, PSMA2, PSMA3, PSMA6, PSMA7, PSMB1, PSMB10, PSMB3, PSMB4, PSMB7, PSMB9, PSMC5, PSMD4, PSMD6, PSMD7, PSME1, PSME2, PSMG2, PTBP1, PTDSS1, PTGES3, PTK2B, PTP4A2, PTPN1, PTPN2, PTPN6, PTPRC, PTPRCAP, PTPRG, PTPRJ, PTRHD1, PUF60, PUM1, PUM2, PYCARD, QRSL1, R3HDM4, RAB11A, RAB11B, RAB11FIP1, RAB14, RAB1A, RAB29, RAB2A, RAB30, RAB3GAP1, RAB7A, RAB8B, RABAC1, RABEP1, RABGGTB, RAC1, RAC2, RACK1, RAD21, RAD23A, RALGPS2, RALY, RAN, RANBP2, RAP1A, RAP1B, RAP1GDS1, RAPGEF1, RASA2, RASGRP2, RASSF1, RASSF6, RB1, RB1CC1, RBBP4, RBBP6, RBCK1, RBIS, RBM17, RBM23, RBM25, RBM26, RBM27, RBM3, RBM33, RBM38, RBM39, RBMX, RBX1, RCSD1, REEP5, REL, RELA, RELB, RERE, RESF1, REX1BD, RFC1, RFX3, RGS1, RGS19, RGS2, RHEX, RHOA, RHOB, RHOG, RHOH, RIC1, RIC3, RICTOR, RILPL2, RIOK3, RIPK2, RIPOR1, RIPOR2, RLF, RNASEH2B, RNASEK, RNF10, RNF114, RNF126, RNF138, RNF144B, RNF149, RNF167, RNF181, RNF19A, RNF7, RNMT, RO60, ROCK1, ROMO1, RPL10, RPL10A, RPL11, RPL12, RPL13, RPL13A, RPL14, RPL15, RPL17, RPL18, RPL18A, RPL19, RPL21, RPL22, RPL22L1, RPL23, RPL23A, RPL26, RPL27, RPL27A, RPL28, RPL29, RPL31, RPL35, RPL36, RPL36AL, RPL37, RPL37A, RPL38, RPL4, RPL41, RPL6, RPL7, RPL7A, RPL8, RPL9, RPLP0, RPLP1, RPLP2, RPN1, RPN2, RPS11, RPS12, RPS13, RPS14, RPS15A, RPS16, RPS17, RPS18, RPS19, RPS2, RPS20, RPS23, RPS24, RPS25, RPS26, RPS27, RPS28, RPS4X, RPS4Y1, RPS5, RPS7, RPS9, RPSA, RRAS2, RSBN1, RSBN1L, RSF1, RSL1D1, RSL24D1, RSRC1, RSRC2, RSRP1, RTF1, RTRAF, RUBCN, RUBCNL, RUNX1, RWDD1, S100A10, S100A4, S100A6, SAFB2, SAP30BP, SARAF, SARNP, SASH3, SAT1, SAT2, SBDS, SCAF11, SCAMP2, SCAND1, SCIMP, SCPEP1, SDF4, SDHA, SDHC, SEC11A, SEC11C, SEC13, SEC14L1, SEC31A, SEC61B, SECISBP2, SECISBP2L, SEL1L3, SELENOF, SELENOH, SELENOK, SELENOM, SELENOT, SELENOW, SELL, SEM1, SENP5, SEPTIN1, SEPTIN2, SEPTIN7, SEPTIN9, SERBP1, SERINC1, SERP1, SERPINB1, SERPINB9, SET, SETBP1, SETD2, SF1, SF3A1, SF3A2, SF3B1, SF3B5, SF3B6, SFPQ, SFSWAP, SH3BGRL, SH3BGRL3, SH3BP5, SH3KBP1, SHISA5, SHMT2, SHOC2, SIDT1, SIGLEC10, SIK3, SINHCAF, SIPA1L1, SIPA1L3, SIT1, SIVA1, SKAP1, SKAP2, SKIL, SLA, SLC25A36, SLC25A5, SLC2A3, SLC37A1, SLC38A2, SLC3A2, SLC44A2, SLTM, SMARCA5, SMARCB1, SMARCC1, SMARCC2, SMC5, SMC6, SMCHD1, SMDT1, SMG1, SMIM14, SMU1, SNAP23, SNRNP70, SNRPA1, SNRPB2, SNRPD1, SNRPF, SNRPG, SNU13, SNW1, SNX10, SNX17, SNX2, SNX25, SNX29, SNX3, SNX6, SNX8, SNX9, SOD1, SON, SOX5, SP100, SP110, SP140, SP140L, SP3, SPCS3, SPIDR, SPINT2, SPOCK2, SPSB3, SPTAN1, SPTBN1, SQSTM1, SREBF2, SREK1, SRGN, SRI, SRP72, SRP9, SRPK2, SRPRA, SRRM1, SRRM2, SRSF1, SRSF10, SRSF2, SRSF3, SRSF4, SRSF5, SRSF7, SRSF9, SSB, SSBP1, SSBP2, SSBP4, SSNA1, SSR4, SSU72, ST13, ST6GAL1, ST6GALNAC4, STAG1, STAG2, STAP1, STAT3, STAT6, STAU1, STEAP1B, STIM2, STK17A, STK17B, STK4, STRAP, STX12, STX5, STX7, SUB1, SUCLG2, SUMO1, SUMO2, SUMO3, SWAP70, SYAP1, SYF2, SYK, SYNE2, SYNGR2, SYPL1, TACC1, TAF10, TAF15, TAGAP, TAGLN2, TANK, TAOK3, TAX1BP1, TBC1D1, TBC1D5, TBC1D9, TBCA, TBCB, TBL1XR1, TCEA1, TCERG1, TCF12, TCF25, TCF4, TCIRG1, TCL1A, TCP11L2, TECR, TENT2, TENT5C, TERF2IP, TESC, TET2, TEX14, TFEB, TGFB1, TGFBR2, TGOLN2, THOC1, THOC2, THRAP3, TIAL1, TKT, TLE1, TLE4, TLE5, TLK1, TM9SF2, TMA7, TMBIM4, TMBIM6, TMED10, TMED2, TMED5, TMED9, TMEM109, TMEM131, TMEM131L, TMEM14B, TMEM154, TMEM156, TMEM219, TMEM230, TMEM243, TMEM256, TMEM50A, TMF1, TMSB10, TMSB4X, TMT1A, TNFAIP3, TNFAIP8, TNFRSF13B, TNFRSF13C, TNRC6A, TNRC6B, TNS3, TOMM20, TOMM5, TOMM7, TOP1, TOR3A, TPD52, TPM3, TPM4, TPR, TPT1, TRA2A, TRA2B, TRABD, TRAF3, TRAF3IP3, TRAF4, TRAK1, TRAM1, TRANK1, TRAPPC1, TRAPPC10, TRAPPC2L, TRAPPC5, TRAPPC9, TRIM22, TRIM38, TRIO, TRIR, TRMT112, TRPM7, TSC22D3, TSPAN3, TSPYL2, TSTD1, TTC3, TTN, TUBA1A, TUBA1B, TUBA4A, TUBB, TUBB4B, TUFM, TUT4, TUT7, TXN, TXNIP, TXNL1, U2SURP, UBA52, UBALD2, UBAP1, UBC, UBE2B, UBE2D2, UBE2D3, UBE2E2, UBE2G1, UBE2J1, UBE2L3, UBE2L6, UBE2N, UBE2V1, UBE3A, UBQLN1, UBR2, UBR5, UBXN1, UBXN4, UFC1, UIMC1, UNC119, UPF2, UPF3A, UQCR10, UQCR11, UQCRB, UQCRC1, UQCRC2, UQCRFS1, UQCRH, UQCRQ, USP15, USP16, USP3, USP34, USP36, USP47, USP6NL, USP9X, UTRN, UVRAG, UXT, VAMP2, VAMP8, VAPA, VASP, VCP, VDAC2, VHL, VIM, VOPP1, VPREB3, VPS13B, VPS13C, VPS28, VPS29, VPS37B, VPS51, VTI1A, WAC, WAS, WASF2, WASHC1, WASHC4, WBP11, WBP2, WDR33, WDR43, WDR74, WDR83OS, WHAMM, WIPF1, WNK1, WSB1, WTAP, WWOX, XBP1, XRCC5, XRN1, YBX1, YME1L1, YPEL3, YPEL5, YTHDC1, YWHAB, YWHAE, YWHAQ, YY1, ZBTB1, ZBTB20, ZC3H15, ZEB1, ZEB2, ZFAND3, ZFAND5, ZFAND6, ZFC3H1, ZFP36, ZFP36L1, ZFP36L2, ZFR, ZHX2, ZMYM2, ZNF107, ZNF148, ZNF207, ZNF292, ZNF326, ZNF331, ZNF394, ZNF581, ZNF638, ZNF644, ZNF655, ZNF706, ZNF791, ZNF800, ZNF804A, ZNHIT1, ZRANB2
Column: 12943_2026_2646_MOESM2_ESM.xlsx-Table_1-GENE

Genes (312): ABCG1, ADIPOR1, ADPGK, AIMP1, AKIRIN1, ALKBH5, AP3S1, ARF1, ARF4, ARF6, ARHGDIA, ARL6IP4, ATF4, ATP6V0B, ATP6V0C, ATP6V0D1, ATP6V1F, ATRAID, AZIN1, BASP1, BAX, BCAS2, BCLAF1, BNIP3L, BRD2, BSG, BZW1, CALM1, CALR, CANX, CCNG1, CCNH, CCT4, CD44, CD81, CD9, CDKN1A, CDV3, CHMP2A, CIRBP, CLIC4, CNBP, COPA, COPS2, CORO1B, COX17, COX8A, COXFA4, CSNK1A1, CTNNB1, CTSZ, CWC15, CYBA, CYC1, CYCS, DAZAP2, DCTN3, DDOST, DDX21, DERL1, DERL3, DNAJC15, DNTTIP2, DUSP1, EEF1D, EEF2, EIF1, EIF2A, EIF3A, EIF3H, EIF4E, EIF4G2, EIF4H, EIF5, EIF5A, ELL2, ELOB, ELOC, ERGIC1, ERGIC3, ETF1, FAM107B, FKBP8, FUBP1, FUT8, G3BP2, GADD45B, GADD45GIP1, GAPDH, GINM1, GNAI2, GNAS, GNB1, GNB2, GOLGA4, GOLGB1, GOLPH3, GPX4, GRHPR, GSTP1, GTF2B, GTF3A, GUK1, H1-4, H3-3B, HERPUD1, HMGA1, HNRNPA3, HNRNPL, HNRNPU, HSP90AA1, HSP90AB1, HSP90B1, HSPA5, HSPA9, IFRD1, IMP4, IQCB1, ITM2B, ITM2C, JCHAIN, JMJD1C, JTB, JUN, JUND, KDELR1, KIF5B, KLF2, LAMTOR5, LITAF, LRPAP1, LSM4, LUC7L2, MAN1A2, MAN2B1, MAP1LC3B, MAP4K1, MCL1, MED30, MICOS13, MLF2, MPC2, MRFAP1, MRPL54, MTCH1, MTDH, MYC, MYDGF, MZB1, NAP1L4, NAPA, NDFIP1, NDUFA1, NDUFB4, NDUFB9, NDUFS5, NDUFV2, NFKBIA, NINJ1, NKTR, NME2, NOP53, NOP58, ODC1, OLA1, OS9, P4HB, PABPC1, PABPN1, PCBP1, PCIF1, PCNP, PDIA3, PDIA6, PER1, PHF3, PIM1, PIM2, PIM3, PKM, PLD4, PMAIP1, PNPLA2, PNRC1, POLR1D, POLR2I, POU2AF1, PPA1, PPHLN1, PPIB, PPP1CC, PPP1R15A, PPP1R2, PPP2CA, PRELID1, PSAP, PSMA3, PSMB7, PSMD6, PSMD7, PTBP1, PTGES3, PTP4A2, PTPN1, PTPN2, RAB14, RAB1A, RAB2A, RABGGTB, RAC1, RBCK1, RBM17, RBM3, RHOA, RHOB, RILPL2, RNF10, RNF126, RNF149, RPL22L1, RPL36AL, RPL8, RPN1, RPN2, RPS2, RSL1D1, RSL24D1, RWDD1, SARAF, SCAND1, SDF4, SEC11C, SEC13, SEC31A, SEC61B, SELENOK, SELENOM, SELENOT, SET, SFPQ, SHMT2, SIVA1, SKIL, SLA, SLC3A2, SMU1, SNRNP70, SNRPA1, SNU13, SNW1, SPCS3, SQSTM1, SREK1, SRP72, SRRM1, SRRM2, SRSF7, SRSF9, SSBP4, SSR4, SSU72, ST6GALNAC4, STRAP, SUB1, SUMO3, TAF10, TCEA1, TCF25, TENT5C, TKT, TMA7, TMED10, TMED2, TMED5, TMEM219, TNFRSF13B, TOMM20, TOMM5, TOP1, TRABD, TRAM1, TUBA4A, TUBB4B, TXNL1, UBALD2, UBC, UBE2B, UBE2D3, UBE2G1, UBE2J1, UBE2L3, UBXN4, UFC1, UQCR11, UQCRC1, UQCRFS1, UQCRH, UQCRQ, USP16, VAPA, VCP, VDAC2, VPS28, VPS51, WBP2, WDR43, XBP1, YBX1, YWHAE, ZC3H15, ZFAND5, ZFAND6
Column: 12943_2026_2646_MOESM4_ESM.xlsx-Supplementary_Table_S1-Shared_between_3_datasets

Paper: PMC13501595
